Gene lists read by software from the paper's tables and supplementary files (Rummagene). Names were converted to human gene symbols, whatever the organism studied; row order is not kept.

Genes (392): ABCC1 ABCC5 ABHD12 ACADSB ACO1 ACSF2 ACSL1 ACSL3 ACSL4 ACVR1B ADAM23 ADAMTS13 ADIPOQ AEBP2 AGPAT3 AGPS AHCY AIFM2 AKR1C1 AKR1C2 AKR1C3 AKT1S1 ALDH3A2 ALOX12 ALOX12B ALOX15 ALOX15B ALOX5 ALOXE3 AMN ANO6 AQP3 AQP5 AQP8 AR ARF6 ATF2 ATF3 ATG13 ATG16L1 ATG3 ATG4D ATG5 ATG7 ATM ATP5MC3 BACH1 BAP1 BCAT2 BECN1 BEX1 BID BMAL1 BRD2 BRD3 BRD4 BRD7 BRDT BRPF1 CA9 CAMKK2 CARS1 CAV1 CBS CCDC6 CD44 CD82 CDC25A CDCA3 CDH1 CDKN1A CDKN2A CDO1 CFL1 CGAS CHAC1 CHMP1A CHMP5 CHMP6 CHP1 CIRBP CISD1 CISD2 CISD3 CLTRN COPZ1 COX4I2 CP CPEB1 CREB1 CREB3 CREB5 CS CTSB CYB5R1 CYBB CYGB CYP4F8 DAZAP1 DCAF7 DDR2 DECR1 DHODH DLD DNAJB6 DPEP1 DPP4 DUOX1 DUOX2 ECH1 EGFR EGLN2 EGR1 ELAVL1 ELOVL5 EMC2 ENO3 ENPP2 EPAS1 ETV4 EZH2 FABP4 FADS1 FANCD2 FAR1 FBXW7 FGF21 FH FLT3 FNDC5 FOXO4 FTH1 FTL FURIN FXN FZD7 GABARAPL1 GABARAPL2 GALNT14 GCH1 GCLC GDF15 GJA1 GLRX5 GLS2 GPAT4 GPX4 GRIA3 GSK3B GSTM1 GSTZ1 HCAR1 HDDC3 HELLS HILPDA HMGB1 HRAS HSF1 HSPA5 HSPB1 IDH1 IDH2 IDO1 IFNA1 IFNA10 IFNA14 IFNA16 IFNA17 IFNA2 IFNA21 IFNA4 IFNA5 IFNA6 IFNA7 IFNA8 IFNG IL1B INTS2 IREB2 ISCU JUN KDM3B KDM4A KDM5A KDM5C KDM6B KEAP1 KIF20A KLF2 KLHDC3 KMT2D KRAS LAMP2 LCN2 LGMN LIFR LIG3 LONP1 LPCAT3 LPIN1 LYRM1 MAP1LC3A MAP3K11 MAP3K14 MAPK1 MAPK14 MAPK3 MAPK8 MAPK9 MAPKAP1 MARCHF5 MDM2 MDM4 MEF2C METTL14 MFN2 MGST1 MIB1 MIB2 MICU1 MIOX MLLT1 MLST8 MMD MPC1 MS4A15 MT1G MTCH1 MTDH MTF1 MTOR MUC1 MYB MYCN NCOA3 NCOA4 NDRG1 NEDD4 NEDD4L NF2 NFE2L2 NFS1 NOS2 NOX1 NOX3 NOX4 NOX5 NQO1 NR1D2 NR4A1 NR5A2 NRAS NT5DC2 NUPR1 OSBPL9 OTUB1 P4HB PANX1 PANX2 PAQR3 PARK7 PARP1 PARP10 PARP11 PARP12 PARP14 PARP15 PARP16 PARP2 PARP3 PARP4 PARP6 PARP8 PARP9 PDK4 PDSS2 PEBP1 PEDS1 PEX10 PEX12 PEX2 PEX3 PEX6 PGD PGRMC1 PHF21A PHKG2 PIEZO1 PIR PLA2G6 PLIN2 PML POM121L12 POR PPARA PPARD PPARG PPP1R13L PRDX1 PRDX6 PRKAA1 PRKCA PROK2 PROM2 PRR5 PTEN PTGS2 PTPN18 PTPN6 QSOX1 RARRES2 RB1 RBMS1 RELA RICTOR RNF113A RPL8 RPTOR RRM2 SAT1 SCD SCP2 SENP1 SESN2 SIAH2 SIRT2 SIRT6 SLC11A2 SLC16A1 SLC1A5 SLC25A28 SLC38A1 SLC39A14 SLC39A7 SLC3A2 SLC40A1 SMAD7 SMG9 SNCA SNX4 SNX5 SOCS1 SOX2 SQSTM1 SRC SREBF1 SREBF2 STAT3 STING1 STK11 SUV39H1 TAFAZZIN TBK1 TERT TF TFAM TFAP2A TFR2 TFRC TGFB1 TGFBR1 TIMM9 TIMP1 TLR4 TMBIM4 TMSB4X TMSB4Y TNFAIP3 TOR2A TP63 TRIB2 TRIM21 TRIM26 TRIM46 TSC1 TTPA TXN TYRO3 ULK1 ULK2 USP35 USP7 VCP VDR WIPI1 WIPI2 WWTR1 YAP1 YTHDC2 YY1AP1 ZEB1 ZFP36
Column: 12672_2025_1947_MOESM2_ESM.xlsx-Supplementary_Table_2-Supplementary_Table_2_The_ferroptosis_related_genes

Paper: PMC11813854
